Source: Rummagene, which extracts columns of genes from supplementary tables. Genes are given as human symbols even where the study used another organism, and not in the table's order.

Genes (6): ELK1 FAF1 FOS FOSB GAB1 GMPS
Column: btaf518_supplementary_data.pdf-5-Gene

Genes (5): GRB2 IMPDH2 MET MYC MZT1
Column: btaf518_supplementary_data.pdf-6-Gene

Paper: PMC12461858
